Paper: PMC8560791
Source: Rummagene, which extracts columns of genes from supplementary tables. Genes are given as human symbols even where the study used another organism, and not in the table's order.

Column: fphar-12-714628.nxml--Target_Genes
Caption: molecular docking of eight key target proteins and their corresponding active compounds were obtained (**Table 2**)  The result of molecular dockingCHUKCLDN4ITGAMJUNNR3C2PPARDRASA1RUNX2
Genes (8): CLDN4 RUNX2 NR3C2 PPARD JUN CHUK ITGAM RASA1
